Paper: PMC13585797
Source: Rummagene, which extracts columns of genes from supplementary tables. Genes are given as human symbols even where the study used another organism, and not in the table's order.

Column: 10585_2026_10429_MOESM1_ESM.xlsx-Normalized_counts-Unnamed_3
Genes (74): AKT1, ARG1, B2M, BATF3, BCL2, CCL5, CCND1, CD27, CD274, CD276, CD3E, CD4, CD40, CD40LG, CD44, CD47, CD68, CD74, CD86, CD8A, CMKLR1, CSF1R, CTLA4, CTNNB1, CXCL10, CXCL9, CXCR6, DKK2, EPCAM, FAS, FOXP3, GZMB, HAVCR2, HIF1A, HLA-E, ICAM1, ICOSLG, IDO1, IFNAR1, IFNG, IFNGR1, IL12B, IL15, IL6, ITGAM, ITGAV, ITGAX, ITGB2, ITGB8, LAG3, LY6E, MKI67, MS4A1, NKG7, OAZ1, PDCD1, PDCD1LG2, PECAM1, POLR2A, PSMB10, PTEN, PTPRC, RAB7A, SDHA, STAT1, STAT2, STAT3, TBX21, TIGIT, TNF, TNFRSF9, UBB, VEGFA, VSIR

Column: 10585_2026_10429_MOESM1_ESM.xlsx-Fig_4-Target_name; 10585_2026_10429_MOESM1_ESM.xlsx-Fig_5A-Target_name; 10585_2026_10429_MOESM1_ESM.xlsx-Fig_5B-Target_name; 10585_2026_10429_MOESM1_ESM.xlsx-Fig_5C-Target_name; 10585_2026_10429_MOESM1_ESM.xlsx-Fig_6-Target_name
Genes (69): AKT1, ARG1, B2M, BATF3, BCL2, CCL5, CCND1, CD27, CD274, CD276, CD3E, CD4, CD40, CD40LG, CD44, CD47, CD68, CD74, CD86, CD8A, CMKLR1, CSF1R, CTLA4, CTNNB1, CXCL10, CXCL9, CXCR6, DKK2, EPCAM, FAS, FOXP3, GZMB, HAVCR2, HIF1A, HLA-E, ICAM1, ICOSLG, IDO1, IFNAR1, IFNG, IFNGR1, IL12B, IL15, IL6, ITGAM, ITGAV, ITGAX, ITGB2, ITGB8, LAG3, LY6E, MKI67, MS4A1, NKG7, PDCD1, PDCD1LG2, PECAM1, PSMB10, PTEN, PTPRC, STAT1, STAT2, STAT3, TBX21, TIGIT, TNF, TNFRSF9, VEGFA, VSIR
